Paper: PMC6530787
Gene lists read by software from the paper's tables and supplementary files (Rummagene). Names were converted to human gene symbols, whatever the organism studied; row order is not kept.

Column: v1.xml-Table_2-Unnamed_0
Genes (5): AK4, HSPB2, IGFBP5, ITPK1, PLXNB1
